Paper: PMC5104984
Gene lists read by software from the paper's tables and supplementary files (Rummagene). Names were converted to human gene symbols, whatever the organism studied; row order is not kept.

Column: Table1.DOCX-0-Chlorotype
Caption: trees in 33 natural populations and one individual of Q. spinosa in Taiwan (Table **S1**)  Sampling details and haplotypes detected in each population of the three related species  Click here for additional data file
Genes (13): BBS9 C12orf57 C2 C3 C4A C5 C6 C7 C9 NUCLEOLIN PLAC8 POLR3H TBL1XR1
